Paper: PMC12281211
Gene lists read by software from the paper's tables and supplementary files (Rummagene). Names were converted to human gene symbols, whatever the organism studied; row order is not kept.

Column: JGH3-9-e70172.nxml-TABLE_4-Genes
Genes (20): TLR2, TLR4, IL1B, TNFSF4, IL6, CASP9, CD14, ATG5, HFE, CCNY, LY96, ATXN2L, TNFRSF1A, CRP, TLR9, TNFRSF1B, IL13, IL23R, IL17A, ABCB1
